Source: Rummagene, which extracts columns of genes from supplementary tables. Genes are given as human symbols even where the study used another organism, and not in the table's order.

Genes (12): CORIN, EN1, FOXA2, FOXG1, LMX1A, LMX1B, NR4A2, OTX2, PAX6, SHH, TBR1, TH
Column: 41592_2023_2080_MOESM19_ESM.xlsx-a-l-Gene
Caption: **Source data**  Statistical source data for graphs in Extended Data Fig. 9

Genes (24): ADM, ARID5A, CHAC1, CORT, DNAH9, ERRFI1, FOS, FOSL2, GEM, KCNJ4, NRN1, PEG10, PLD5, PNOC, PPP1CB, PPP1R15A, REM2, RHEB, SAT1, SCG2, SLC6A17, TAC1, TMEM117, VGF
Column: 41592_2023_2080_MOESM18_ESM.xlsx-m-geneid
Caption: **Source data**  Statistical source data and Z scores of differential gene expression of activity-regulated genes and dopaminergic signaling response genes of striatal and cortical individual versus fused tissues for heatmaps in Extended Data Fig. 8

Genes (36): ADM, ASTN2, BDNF, CARTPT, CORT, CRHBP, DLX5, EFNB1, GNAS, GRIA4, HERPUD1, KCNC2, KCND3, LDB2, LMO4, MAGEL2, MEST, NEFL, NELL2, NPPC, PAM, PDE4D, PEBP1, PEG10, PHLDA1, PLK2, PNOC, SAT1, SCG2, SEMA3E, SLC6A17, SLC7A5, SSTR2, STC2, TAC1, VGF
Column: 41592_2023_2080_MOESM18_ESM.xlsx-n-geneid

Genes (274): ABCA8, ADAMTS3, ADAMTS9, ADRA1B, ANK3, ANXA2, ARAP2, ASB4, BACE2, BCAN, BCL11B, BHLHE22, BHLHE41, BST2, BUB1, C12orf57, C1QL2, CABP7, CACNA2D1, CCDC88A, CCNI, CCSER1, CD36, CDC20, CDC25C, CENPU, CFC1, CHST8, CKAP2L, CLMP, CNTN1, CNTNAP5, COL4A5, COL4A6, COX7C, CPNE8, DCX, DDC, DLGAP1, DLX5, DMRTA2, DNAJC15, DOK5, DPPA4, DPYD, DSC3, DSCAM, DTHD1, DTL, DUSP6, EBF1, EBF2, EBF3, ECEL1, EDIL3, EDNRB, EMP1, EMX1, EMX2, EN1, EN2, EOMES, ERBB4, EXO1, F3, FAM107A, FAM135B, FAU, FEZF1, FGFR3, FHIP1A, FOXA1, FOXA2, FOXJ1, FOXP2, FREM2, FRMPD4, FSTL4, FZD8, GABRA1, GABRA6, GABRB2, GABRG1, GAD1, GAD2, GALNT14, GALNTL6, GALR1, GASK1B, GATA3, GBX1, GDAP1L1, GLI3, GNG8, GPR12, GREB1L, GRIA4, H3-3B, HAP1, HAS2, HCRTR2, HEPACAM, HES1, HJURP, HMGA2, HOPX, HS6ST3, IFI44L, IGFBPL1, IL33, INPP4B, INSYN2A, IQCJ-SCHIP1, IQGAP2, IRX1, ISL1, ITGB5, ITIH5, ITPR2, KCNC2, KCNJ6, KCNQ5, KIAA1217, KIF15, KIF20A, KIF2C, KIFC1, KLHDC8A, KLHL1, KLHL14, LAMA4, LHX2, LHX6, LHX8, LHX9, LINGO2, LIX1, LMO3, LMX1A, LOX, LRMDA, LUZP2, MASP1, MDGA2, MEGF10, MEIS2, MFAP4, MGAT4C, MRC2, MS4A8, MXD3, MYOF, NACA, NALF1, NAV2, NCAPH, NEBL, NEIL3, NEK2, NELL1, NEUROD1, NEUROD2, NEUROD4, NEUROD6, NEUROG2, NHLH1, NKX2-1, NKX2-2, NKX6-2, NNAT, NOTCH2, NOVA1, NPTX1, NR4A2, NRCAM, NRG1, NRN1, NRXN3, NXPH1, OPRD1, OPRM1, OTX2, PAK3, PAX6, PBX3, PCDH15, PDGFD, PDZRN3, PDZRN4, PID1, PIK3C2G, PIP5K1B, PLCZ1, PLEKHA6, PLPP3, PLS3, PLXND1, PMP2, PRDM16, PRDM8, PRIMA1, PRSS12, RALYL, RASGRF2, RBFOX1, REC8, RERGL, RFTN1, RFX4, RGS6, RIMS2, RIPOR2, RRM2, RUNX1T1, S100A16, S100B, SAMD3, SAMD5, SCGN, SEMA3E, SEMA6A, SERTM1, SGO1, SHH, SHISA9, SHTN1, SIX3, SLA, SLC17A6, SLC17A7, SLC17A8, SLC24A2, SLC8A1, SOX10, SOX4, SOX6, SPC25, SST, SSTR2, ST8SIA5, SYNPR, TAC3, TACC3, TBR1, TCF4, TCF7L1, TFAP2C, TFF3, TH, TLE4, TMCC3, TMEFF2, TMEM123, TMEM132C, TNC, TRABD2B, TRMT9B, TRPM3, TTC6, TWIST1, UBA52, UNCX, VAX1, ZCCHC24, ZFHX3, ZFHX4, ZFPM2, ZIC1, ZIC3, ZIC4, ZNF423, ZNF503, ZNF521, ZNF536
Column: 41592_2023_2080_MOESM16_ESM.xlsx-h-feature
Caption: **Source data**  Barcode origin of clusters in percent; List of differentially expressed genes of scRNA-seq clusters for plots in Extended Data Fig. 6

Genes (469): ABRACL, ACHE, ADD2, ADGRB1, ADM, AGT, AHI1, AKAIN1, AKAP12, AKAP13, AKAP7, AMELX, ANKRD29, ANXA1, ANXA2, ANXA5, ARHGAP36, ARL4C, ARPP21, ASPH, ASTN2, ATAT1, AUTS2, B2M, B3GALT1, B3GAT1, BCHE, BCL11A, BCL11B, BCL6, BDNF, BMPR1A, BSCL2, CACNA1C, CACNG3, CADPS, CADPS2, CALB1, CALB2, CALM1, CALM3, CALY, CAMKV, CAPN2, CARHSP1, CATSPERG, CBLN2, CCDC30, CCL2, CCN2, CD24, CD36, CD44, CD63, CD9, CD99, CELF2, CFC1, CFC1B, CHGB, CHRM1, CHST15, CLDN6, CLIC1, CLU, CNR1, CNTNAP4, CNTNAP5, COL18A1, COL19A1, COL1A2, COL3A1, COPG2, CORT, COXFA4L2, CPNE6, CRABP1, CRHBP, CRISPLD1, CRYAB, CRYM, CSRP2, CST3, CTNND2, CTSB, CTSL, CXADR, CXCL14, CXXC5, CYRIA, CYSTM1, DBI, DCN, DCX, DDC, DDIT3, DDIT4, DHRS7, DKK1, DLG2, DLGAP1, DLK1, DLX1, DLX5, DLX6, DMD, DNAJC12, DRAXIN, DST, EBF3, EDIL3, EEF1D, EFNB3, EIF3L, EIF4EBP1, ELFN1, EML1, EMP1, EMP3, EN1, ENC1, ENO1, EPHX1, ETFB, FABP7, FAM107A, FARP1, FARP2, FEZF2, FGF13, FGFR1, FLNC, FLRT2, FOXA1, FOXA2, FOXG1, FOXP1, FOXP2, FRMD4A, FTL, FXYD6, GABRA1, GAD1, GAD2, GADD45B, GDF15, GFAP, GFRA1, GNAS, GNG11, GPM6A, GPNMB, GPRC5C, GPX1, GPX3, GRIA1, GRIA4, GRIK3, GRIN2B, GRM3, H1-0, H1-10, H2AJ, H3-3A, H4C3, HEBP2, HERPUD1, HLA-C, HLA-DRB1, HMGN2, HNRNPA1, HOMER3, HOPX, HS3ST4, HS6ST3, HSD17B14, HSPA5, IAPP, ID1, ID2, ID3, IFI6, IFITM1, IFITM2, IFITM3, IGF1, IGFBP2, IGFBP3, IGFBP4, IGFBP6, IGSF21, ISG20, ISLR2, ITGA7, JUN, KAZN, KCNC2, KCNJ6, KCNV1, KHDRBS3, KIAA0825, KLF6, KRT31, LAMA3, LDB2, LDLRAD4, LGALS1, LGALS3BP, LHFPL6, LHX2, LHX6, LHX8, LMNA, LMO3, LMO4, LMX1A, LMX1B, LPL, LRRC7, LSAMP, LY96, MAFB, MAL2, MASP1, MEF2C, MEIS2, MEST, MGP, MID1, MLPH, MMP10, MMP3, MOXD1, MPPED1, MSRA, MT-ATP8, MT-ND4L, MT-ND6, MT1X, MT2A, NBEA, NCAN, NDP, NDRG1, NEFL, NELL2, NEUROD2, NEUROD6, NFIA, NFIB, NGFR, NLRP1, NMUR2, NNAT, NNMT, NOVA1, NPC2, NPIPB4, NPY, NQO1, NREP, NRN1, NRXN1, NRXN3, NSG2, NTM, NTN1, NTNG1, NTRK2, NTS, NUDT1, NUPR1, NXPH1, NXPH3, OPCML, OSTN, PAM, PAX6, PBX1, PBX3, PCSK1, PDE10A, PDE1A, PDE4D, PDK4, PDLIM3, PEG10, PGK1, PHLDA1, PHLDA2, PLAAT3, PLK2, PLS3, PLTP, PLXNA4, PNOC, PON2, POSTN, PPP1R14C, PPP1R15A, PPP1R1C, PRDX1, PRKCE, PRND, PRNP, PSAP, PTGDS, PTN, PTPRD, PTPRH, PTPRN, PTPRO, PTPRT, PTTG1, RAB3A, RASD1, RASGRF2, RASL11B, RBFOX1, RBMS1, RBP1, RBP4, RCAN2, RERG, REXO2, RFX4, RGS5, RHOC, RIT2, RND3, RNF182, ROBO1, RPL10, RPL10A, RPL11, RPL13, RPL13A, RPL18A, RPL26, RPL29, RPL31, RPL32, RPL34, RPL35A, RPL39, RPL4, RPL5, RPL7, RPLP2, RPRM, RPS13, RPS14, RPS15A, RPS16, RPS17, RPS18, RPS19, RPS23, RPS27, RPS28, RPS29, RPS3, RPS3A, RPS4X, RPS5, RPS6, RPS8, RSPH1, S100A10, S100A11, S100B, SAT1, SATB2, SCD, SCN9A, SCUBE1, SDC2, SEMA6D, SERPINE2, SERPINH1, SEZ6, SH3GL2, SHH, SHISA3, SHMT2, SLA, SLAMF9, SLC15A5, SLC17A7, SLC18A2, SLC24A3, SLC32A1, SLC3A2, SLC6A1, SLIT2, SNCG, SNTG1, SOX1, SOX4, SOX5, SOX6, SPARC, SPATS2L, SPOCK2, SPOCK3, SPON1, SPP1, SQSTM1, SST, ST6GAL2, STC1, STC2, STMN1, SUB1, SUGP1, SULF2, SYN3, SYNPR, SYTL2, TAC1, TAGLN2, TBR1, TCF4, TENM2, TENM3, TENT5A, TFF1, TFF3, TFPI2, TGFBI, TH, THSD7A, TIMP1, TLE4, TMCC3, TMED3, TMEM108, TMEM132C, TMEM160, TMEM190, TMSB4X, TNFRSF12A, TNNT1, TP53I11, TPD52L1, TPH1, TPPP3, TRH, TRIB3, TSHZ2, TSNAXIP1, TTC6, TTR, TUBB, UPP1, UTS2, VAMP5, VAT1, VGF, VIM, VIP, VRK1, VSNL1, VSTM2A, WARS1, WLS, ZFHX3, ZFHX4, ZNF428
Column: 41592_2023_2080_MOESM6_ESM.xlsx-r-gene_id
Caption: **Source data**  Statistical source data, PCA data of individual VM, striatal and cortical organoids, PC1 and PC2 gene lists for graphs/plots in Fig. 1

Paper: PMC10703680
